Source: Rummagene, which extracts columns of genes from supplementary tables. Genes are given as human symbols even where the study used another organism, and not in the table's order.

Genes (1386): ADNP ADNP2 AEBP2 AFF1 AFF2 AFF3 AFF4 AHCTF1 AHR AHRR AIRE AKNA ALX4 AR ARID1A ARID1B ARID2 ARID3A ARID3B ARID3C ARID4A ARID4B ARID5A ARID5B ARNT ARNT2 ASCL1 ASCL2 ATF1 ATF2 ATF3 ATF4 ATF5 ATF6 ATF6B ATF7 ATMIN ATOH7 ATOH8 BACH1 BACH2 BARX1 BARX2 BATF BATF2 BATF3 BAZ2A BAZ2B BBX BCL11A BCL11B BCL6 BCL6B BCLAF1 BHLHA15 BHLHE22 BHLHE40 BHLHE41 BLZF1 BMAL1 BMAL2 BNC1 BNC2 BORCS8-MEF2B CAMTA1 CAMTA2 CAPN15 CARF CARHSP1 CASZ1 CBFB CC2D1A CCDC88A CDC5L CDIP1 CDX1 CEBPA CEBPB CEBPD CEBPE CEBPG CEBPZ CENPA CENPT CIC CIZ1 CLOCK CNBP CPEB1 CREB1 CREB3 CREB3L1 CREB3L2 CREB3L3 CREB3L4 CREB5 CREBL2 CREBRF CREBZF CREM CRX CSDC2 CSDE1 CSRNP1 CSRNP2 CSRNP3 CTCF CTCFL CUX1 CUX2 DACH2 DBP DDIT3 DEAF1 DLX4 DMBX1 DMRTA1 DMRTC1B DMTF1 DNAJC1 DNAJC2 DPRX E2F1 E2F2 E2F3 E2F4 E2F5 E2F6 E2F7 E2F8 E4F1 EBF1 EBF2 EBF3 EBF4 EGR1 EGR2 EGR3 EGR4 EHF ELF1 ELF2 ELF3 ELF4 ELF5 ELK1 ELK3 ELK4 EMX1 EOMES EPAS1 ERF ERG ESR1 ESR2 ESRRA ESRRB ESRRG ETS1 ETS2 ETV1 ETV2 ETV3 ETV3L ETV4 ETV5 ETV6 ETV7 FAM170A FIZ1 FLI1 FOS FOSB FOSL1 FOSL2 FOXA1 FOXA2 FOXA3 FOXB1 FOXC1 FOXC2 FOXD2 FOXD4 FOXD4L1 FOXD4L3 FOXD4L4 FOXD4L5 FOXE1 FOXF1 FOXF2 FOXH1 FOXJ1 FOXJ2 FOXJ3 FOXK1 FOXK2 FOXL1 FOXM1 FOXN2 FOXN3 FOXN4 FOXO1 FOXO3 FOXO4 FOXO6 FOXP1 FOXP2 FOXP3 FOXP4 FOXQ1 FOXS1 GABPA GABPB1 GABPB2 GATA1 GATA2 GATA3 GATA4 GATA5 GATA6 GATAD1 GATAD2A GATAD2B GCFC2 GCM1 GFI1 GFI1B GLI1 GLI2 GLI3 GLI4 GLIS1 GLIS2 GLIS3 GLMP GMEB1 GMEB2 GON4L GPBP1 GPBP1L1 GRHL1 GRHL2 GRHL3 GTF2IRD1 GTF2IRD2 GTF2IRD2B GTF3A GZF1 HAND2 HBP1 HDX HES1 HES2 HES4 HES5 HES6 HES7 HESX1 HEY1 HEY2 HEYL HHEX HIC1 HIC2 HIF1A HIF3A HINFP HIVEP1 HIVEP2 HIVEP3 HLF HLX HMBOX1 HMG20A HMG20B HMGA1 HMGA2 HMGB1 HMGB2 HMGB3 HMGXB3 HMGXB4 HNF1A HNF4A HNF4G HOMEZ HOPX HOXA1 HOXA10 HOXA2 HOXA3 HOXA4 HOXA5 HOXA7 HOXA9 HOXB2 HOXB3 HOXB4 HOXB5 HOXB6 HOXC4 HOXD1 HOXD3 HOXD4 HOXD8 HOXD9 HSF1 HSF2 HSF4 HSF5 HSFX1 ID1 ID2 ID3 ID4 IKZF1 IKZF2 IKZF3 IKZF4 IKZF5 INSM2 IRF1 IRF2 IRF3 IRF4 IRF5 IRF6 IRF7 IRF8 IRF9 IRX2 IRX3 ISL2 ISX JARID2 JAZF1 JDP2 JUN JUNB JUND KHSRP KIAA1549 KLF1 KLF10 KLF11 KLF12 KLF13 KLF15 KLF16 KLF17 KLF2 KLF3 KLF4 KLF5 KLF6 KLF7 KLF8 KLF9 KMT2C KRABD5 L3MBTL1 L3MBTL4 LBX2 LCOR LCORL LEF1 LHX2 LHX4 LHX6 LHX9 LIN28A LIN28B LITAF LMX1A LMX1B LRRFIP1 LRRFIP2 LTF LYAR LYL1 MAEL MAF MAF1 MAFA MAFB MAFF MAFG MAFK MAX MAZ MBD1 MBD2 MBD3 MBD4 MECOM MECP2 MEF2A MEF2B MEF2C MEF2D MEIS1 MEIS2 MEIS3 MEOX1 MEOX2 MESP1 MESP2 MGA MIDEAS MIER1 MIER3 MIS18BP1 MITF MIXL1 MKX MLLT10 MLX MLXIP MLXIPL MNT MNX1 MSC MSX1 MSX2 MTA1 MTA2 MTA3 MTF1 MXD1 MXD3 MXD4 MXI1 MYB MYBL1 MYBL2 MYC MYCL MYCN MYEF2 MYNN MYRF MYRFL MYSM1 MYT1 MYT1L MZF1 NANOG NANOGNB NCOA1 NCOR1 NCOR2 NEUROD2 NFAT5 NFATC1 NFATC2 NFATC3 NFATC4 NFE2 NFE2L1 NFE2L2 NFE2L3 NFIA NFIB NFIC NFIL3 NFIX NFKB1 NFKB2 NFRKB NFX1 NFXL1 NFYA NFYB NFYC NHLH1 NKRF NKX2-8 NKX3-1 NKX3-2 NME1-NME2 NPAS1 NPAS2 NPAS3 NPAS4 NR0B1 NR0B2 NR1D1 NR1D2 NR1H2 NR1H3 NR1H4 NR1I2 NR1I3 NR2C1 NR2C2 NR2E1 NR2F1 NR2F2 NR2F6 NR3C1 NR3C2 NR4A1 NR4A2 NR4A3 NR5A1 NR5A2 NR6A1 NRF1 NRL NSD2 OLIG1 OLIG2 ONECUT1 ONECUT2 ONECUT3 OSR1 OSR2 OTX1 OVOL1 OVOL2 OVOL3 PARP12 PATZ1 PAX5 PAX6 PAX8 PAX9 PAXBP1 PBRM1 PBX1 PBX2 PBX3 PBX4 PDX1 PEG3 PGR PHB1 PHTF1 PIAS1 PIAS2 PIAS3 PIAS4 PITX1 PITX2 PKNOX1 PKNOX2 PLAG1 PLAGL1 PLAGL2 PLEK PLSCR1 PMS1 POU2F1 POU2F2 POU2F3 POU3F1 POU4F1 POU5F1 POU5F1B POU6F1 POU6F2 PPARA PPARD PPARG PRDM1 PRDM10 PRDM11 PRDM12 PRDM15 PRDM16 PRDM2 PRDM4 PRDM5 PRDM6 PRDM8 PREB PROX1 PROX2 PRRX1 PRRX2 PURA PURB PURG RAG1 RARA RARB RARG RBAK RBCK1 RBPJ RBPJL RCOR1 RCOR2 RCOR3 REL RELA RELB REPIN1 RERE REST RFX1 RFX2 RFX3 RFX4 RFX5 RFX7 RFX8 RFXANK RHOXF1 RLF RORA RORC RREB1 RUNX1 RUNX2 RUNX3 RXRA RXRB RXRG SALL1 SALL2 SALL4 SAMD11 SATB1 SATB2 SETBP1 SETDB1 SETDB2 SFPQ SHOX SIM2 SIX1 SIX4 SIX5 SLC2A4RG SMAD1 SMAD2 SMAD3 SMAD4 SMAD5 SMAD6 SMAD7 SMAD9 SMARCA1 SMARCAL1 SMARCC1 SMARCC2 SMARCE1 SNAI1 SNAI2 SNAI3 SNAPC4 SON SOX10 SOX11 SOX12 SOX13 SOX15 SOX17 SOX18 SOX2 SOX21 SOX30 SOX4 SOX5 SOX6 SOX7 SOX8 SOX9 SP1 SP100 SP110 SP140 SP140L SP2 SP3 SP4 SP5 SP6 SPDEF SPI1 SPIB SPIC SREBF1 SREBF2 SRF SRY SSRP1 ST18 STAT1 STAT2 STAT3 STAT4 STAT5A STAT5B STAT6 SUB1 TADA2B TAL1 TAL2 TAX1BP1 TBX1 TBX10 TBX15 TBX18 TBX19 TBX2 TBX20 TBX21 TBX3 TBX6 TCF12 TCF15 TCF19 TCF21 TCF23 TCF25 TCF3 TCF4 TCF7 TCF7L1 TCF7L2 TCFL5 TEAD1 TEAD2 TEAD3 TEAD4 TEF TERB1 TERF1 TERF2 TET2 TFAM TFAP2A TFAP2C TFAP2E TFAP4 TFB1M TFCP2 TFCP2L1 TFDP1 TFDP2 TFE3 TFEB TFEC TGIF1 TGIF2 THAP1 THAP10 THAP11 THAP12 THAP2 THAP3 THAP4 THAP5 THAP6 THAP7 THAP8 THAP9 THRA THRB THYN1 TLX1 TMF1 TOX TOX2 TOX3 TOX4 TP53 TP63 TP73 TPRX1 TRERF1 TRPS1 TSC22D1 TSC22D2 TSC22D3 TSC22D4 TSHZ1 TSHZ2 TSHZ3 TTF1 TUB TULP1 TULP2 TULP3 TULP4 TWIST1 TWIST2 UBP1 UBTF USF1 USF2 USF3 VAX2 VDR VENTX VEZF1 WDHD1 WIZ WT1 XBP1 XPA YBX1 YBX2 YBX3 YEATS4 YY1 YY2 ZBED1 ZBED3 ZBED4 ZBED5 ZBED6 ZBTB1 ZBTB10 ZBTB11 ZBTB12 ZBTB14 ZBTB16 ZBTB17 ZBTB18 ZBTB2 ZBTB20 ZBTB21 ZBTB22 ZBTB24 ZBTB25 ZBTB26 ZBTB3 ZBTB32 ZBTB33 ZBTB34 ZBTB35 ZBTB37 ZBTB38 ZBTB39 ZBTB4 ZBTB40 ZBTB41 ZBTB42 ZBTB43 ZBTB44 ZBTB45 ZBTB46 ZBTB47 ZBTB48 ZBTB49 ZBTB5 ZBTB6 ZBTB7A ZBTB7B ZBTB7C ZBTB8A ZEB1 ZEB2 ZFAT ZFHX2 ZFHX3 ZFHX4 ZFP1 ZFP14 ZFP2 ZFP28 ZFP3 ZFP30 ZFP36L1 ZFP36L2 ZFP37 ZFP41 ZFP42 ZFP57 ZFP62 ZFP64 ZFP69 ZFP69B ZFP82 ZFP90 ZFP91 ZFP92 ZFPM1 ZFPM2 ZFTA ZFX ZFY ZGLP1 ZGPAT ZHX1 ZHX2 ZHX3 ZIK1 ZIM3 ZKSCAN1 ZKSCAN2 ZKSCAN3 ZKSCAN4 ZKSCAN5 ZKSCAN7 ZKSCAN8 ZMIZ1 ZMIZ2 ZNF10 ZNF100 ZNF101 ZNF107 ZNF114 ZNF117 ZNF12 ZNF121 ZNF124 ZNF132 ZNF133 ZNF134 ZNF135 ZNF136 ZNF138 ZNF14 ZNF140 ZNF141 ZNF142 ZNF143 ZNF146 ZNF148 ZNF154 ZNF155 ZNF157 ZNF16 ZNF160 ZNF165 ZNF169 ZNF17 ZNF174 ZNF175 ZNF177 ZNF18 ZNF180 ZNF181 ZNF182 ZNF184 ZNF189 ZNF19 ZNF195 ZNF197 ZNF20 ZNF200 ZNF202 ZNF205 ZNF207 ZNF208 ZNF211 ZNF212 ZNF213 ZNF214 ZNF215 ZNF217 ZNF219 ZNF22 ZNF221 ZNF222 ZNF223 ZNF225 ZNF226 ZNF227 ZNF23 ZNF230 ZNF232 ZNF233 ZNF234 ZNF235 ZNF236 ZNF239 ZNF24 ZNF248 ZNF25 ZNF250 ZNF251 ZNF253 ZNF254 ZNF256 ZNF257 ZNF26 ZNF260 ZNF263 ZNF264 ZNF266 ZNF267 ZNF268 ZNF273 ZNF274 ZNF275 ZNF276 ZNF277 ZNF28 ZNF280C ZNF280D ZNF281 ZNF282 ZNF283 ZNF284 ZNF285 ZNF286A ZNF287 ZNF292 ZNF296 ZNF3 ZNF30 ZNF300 ZNF302 ZNF304 ZNF311 ZNF316 ZNF317 ZNF318 ZNF319 ZNF32 ZNF320 ZNF322 ZNF324 ZNF324B ZNF326 ZNF329 ZNF331 ZNF333 ZNF334 ZNF335 ZNF337 ZNF33A ZNF33B ZNF34 ZNF341 ZNF343 ZNF345 ZNF347 ZNF35 ZNF350 ZNF354A ZNF354B ZNF354C ZNF358 ZNF362 ZNF366 ZNF367 ZNF37A ZNF382 ZNF383 ZNF384 ZNF385A ZNF385B ZNF391 ZNF394 ZNF395 ZNF396 ZNF397 ZNF398 ZNF404 ZNF407 ZNF408 ZNF41 ZNF410 ZNF414 ZNF415 ZNF416 ZNF417 ZNF418 ZNF419 ZNF420 ZNF423 ZNF425 ZNF426 ZNF429 ZNF43 ZNF430 ZNF431 ZNF432 ZNF433 ZNF436 ZNF438 ZNF439 ZNF44 ZNF440 ZNF441 ZNF442 ZNF443 ZNF444 ZNF445 ZNF446 ZNF449 ZNF45 ZNF454 ZNF460 ZNF461 ZNF462 ZNF467 ZNF468 ZNF469 ZNF470 ZNF471 ZNF473 ZNF479 ZNF48 ZNF480 ZNF483 ZNF484 ZNF485 ZNF486 ZNF487 ZNF490 ZNF491 ZNF492 ZNF493 ZNF496 ZNF497 ZNF500 ZNF501 ZNF502 ZNF503 ZNF506 ZNF507 ZNF510 ZNF511 ZNF512 ZNF512B ZNF513 ZNF514 ZNF516 ZNF517 ZNF518A ZNF518B ZNF519 ZNF521 ZNF524 ZNF525 ZNF526 ZNF527 ZNF528 ZNF529 ZNF530 ZNF532 ZNF534 ZNF536 ZNF540 ZNF541 ZNF543 ZNF544 ZNF546 ZNF547 ZNF548 ZNF549 ZNF551 ZNF552 ZNF554 ZNF555 ZNF556 ZNF557 ZNF558 ZNF559 ZNF561 ZNF562 ZNF563 ZNF564 ZNF565 ZNF566 ZNF567 ZNF568 ZNF569 ZNF57 ZNF570 ZNF571 ZNF572 ZNF573 ZNF574 ZNF575 ZNF576 ZNF577 ZNF578 ZNF579 ZNF580 ZNF581 ZNF582 ZNF583 ZNF584 ZNF585A ZNF585B ZNF586 ZNF587 ZNF589 ZNF592 ZNF594 ZNF596 ZNF597 ZNF599 ZNF600 ZNF605 ZNF606 ZNF607 ZNF608 ZNF609 ZNF610 ZNF611 ZNF613 ZNF614 ZNF615 ZNF616 ZNF618 ZNF619 ZNF620 ZNF621 ZNF622 ZNF623 ZNF624 ZNF625 ZNF626 ZNF627 ZNF628 ZNF629 ZNF630 ZNF639 ZNF641 ZNF644 ZNF646 ZNF648 ZNF649 ZNF652 ZNF653 ZNF654 ZNF655 ZNF66 ZNF660 ZNF662 ZNF664 ZNF665 ZNF667 ZNF668 ZNF669 ZNF671 ZNF672 ZNF674 ZNF675 ZNF676 ZNF677 ZNF678 ZNF679 ZNF680 ZNF681 ZNF682 ZNF683 ZNF684 ZNF687 ZNF688 ZNF689 ZNF69 ZNF691 ZNF692 ZNF695 ZNF696 ZNF697 ZNF699 ZNF7 ZNF70 ZNF700 ZNF701 ZNF704 ZNF705A ZNF705D ZNF706 ZNF707 ZNF708 ZNF709 ZNF71 ZNF710 ZNF711 ZNF713 ZNF714 ZNF716 ZNF717 ZNF718 ZNF721 ZNF724 ZNF726 ZNF729 ZNF730 ZNF732 ZNF736 ZNF737 ZNF74 ZNF740 ZNF746 ZNF747 ZNF749 ZNF750 ZNF75A ZNF75D ZNF76 ZNF761 ZNF763 ZNF764 ZNF765 ZNF766 ZNF768 ZNF77 ZNF770 ZNF771 ZNF772 ZNF773 ZNF774 ZNF775 ZNF776 ZNF777 ZNF778 ZNF780A ZNF780B ZNF782 ZNF783 ZNF784 ZNF785 ZNF786 ZNF787 ZNF789 ZNF79 ZNF790 ZNF791 ZNF792 ZNF793 ZNF799 ZNF80 ZNF800 ZNF805 ZNF808 ZNF81 ZNF813 ZNF814 ZNF816 ZNF821 ZNF823 ZNF827 ZNF829 ZNF83 ZNF831 ZNF835 ZNF836 ZNF837 ZNF84 ZNF841 ZNF844 ZNF845 ZNF846 ZNF85 ZNF852 ZNF853 ZNF860 ZNF865 ZNF875 ZNF878 ZNF879 ZNF880 ZNF891 ZNF90 ZNF91 ZNF92 ZNF93 ZNF98 ZNF99 ZNFX1 ZSCAN1 ZSCAN12 ZSCAN16 ZSCAN18 ZSCAN2 ZSCAN20 ZSCAN21 ZSCAN22 ZSCAN23 ZSCAN25 ZSCAN29 ZSCAN30 ZSCAN31 ZSCAN32 ZSCAN4 ZSCAN5A ZSCAN5B ZSCAN5C ZSCAN9 ZXDA ZXDB ZXDC ZZZ3
Column: Table1.xlsx-table_S1-Table_S1_Aracne_regulons_of_Dataset_I

Genes (1577): ADNP ADNP2 AEBP2 AFF1 AFF2 AFF3 AFF4 AHCTF1 AHR AHRR AIRE AKNA ALX1 ALX3 ALX4 ANKRD30A AR ARGFX ARID1A ARID1B ARID2 ARID3A ARID3B ARID3C ARID4A ARID4B ARID5A ARID5B ARNT ARNT2 ARX ASCL1 ASCL2 ASCL3 ASCL4 ASCL5 ATF1 ATF2 ATF3 ATF4 ATF5 ATF6 ATF6B ATF7 ATMIN ATOH1 ATOH7 ATOH8 BACH1 BACH2 BARHL1 BARHL2 BARX1 BARX2 BATF BATF2 BATF3 BAZ2A BAZ2B BBX BCL11A BCL11B BCL6 BCL6B BCLAF1 BHLHA15 BHLHA9 BHLHE22 BHLHE23 BHLHE40 BHLHE41 BLZF1 BMAL1 BMAL2 BNC1 BNC2 BSX CAMTA1 CAMTA2 CAPN15 CARF CARHSP1 CASZ1 CBFB CC2D1A CCDC88A CDC5L CDIP1 CDX1 CDX2 CDX4 CEBPA CEBPB CEBPD CEBPE CEBPG CEBPZ CENPA CENPT CIC CIZ1 CLOCK CNBP CPEB1 CREB1 CREB3 CREB3L1 CREB3L2 CREB3L3 CREB3L4 CREB5 CREBL2 CREBRF CREBZF CREM CRX CSDC2 CSDE1 CSRNP1 CSRNP2 CSRNP3 CTCF CTCFL CUX1 CUX2 DACH1 DACH2 DBP DBX1 DBX2 DDIT3 DEAF1 DLX1 DLX2 DLX3 DLX4 DLX5 DLX6 DMBX1 DMRT1 DMRT2 DMRT3 DMRTA1 DMRTA2 DMRTB1 DMRTC1B DMRTC2 DMTF1 DNAJC1 DNAJC2 DPRX DRGX DUX4 DUXA E2F1 E2F2 E2F3 E2F4 E2F5 E2F6 E2F7 E2F8 E4F1 EBF1 EBF2 EBF3 EBF4 EGR1 EGR2 EGR3 EGR4 EHF ELF1 ELF2 ELF3 ELF4 ELF5 ELK1 ELK3 ELK4 EMX1 EMX2 EN1 EN2 EOMES EPAS1 ERF ERG ESR1 ESR2 ESRRA ESRRB ESRRG ESX1 ETS1 ETS2 ETV1 ETV2 ETV3 ETV3L ETV4 ETV5 ETV6 ETV7 EVX1 EVX2 FAM170A FERD3L FEV FEZF1 FEZF2 FIGLA FIZ1 FLI1 FOS FOSB FOSL1 FOSL2 FOXA1 FOXA2 FOXA3 FOXB1 FOXB2 FOXC1 FOXC2 FOXD1 FOXD2 FOXD3 FOXD4L1 FOXD4L6 FOXE1 FOXE3 FOXF1 FOXF2 FOXG1 FOXH1 FOXI1 FOXI2 FOXJ1 FOXJ2 FOXJ3 FOXK1 FOXK2 FOXL1 FOXL2 FOXM1 FOXN1 FOXN2 FOXN3 FOXN4 FOXO1 FOXO3 FOXO4 FOXP1 FOXP2 FOXP3 FOXP4 FOXQ1 FOXR1 FOXR2 FOXS1 GABPA GABPB1 GABPB2 GATA1 GATA2 GATA3 GATA4 GATA5 GATA6 GATAD1 GATAD2A GATAD2B GBX1 GBX2 GCFC2 GCM1 GCM2 GFI1 GFI1B GLI1 GLI2 GLI3 GLI4 GLIS1 GLIS2 GLIS3 GMEB1 GMEB2 GON4L GPBP1 GPBP1L1 GRHL1 GRHL2 GRHL3 GSC GSC2 GSX1 GSX2 GTF2I GTF2IRD1 GTF2IRD2B GTF3A GZF1 HAND1 HAND2 HBP1 HDX HELT HES1 HES2 HES3 HES4 HES5 HES6 HES7 HESX1 HEY1 HEY2 HEYL HHEX HIC1 HIC2 HIF1A HIF3A HINFP HIVEP1 HIVEP2 HIVEP3 HLF HLX HMBOX1 HMG20A HMG20B HMGA1 HMGA2 HMGB1 HMGB2 HMGB3 HMGB4 HMGXB3 HMGXB4 HMX1 HMX2 HMX3 HNF1A HNF1B HNF4A HNF4G HOPX HOXA1 HOXA10 HOXA11 HOXA13 HOXA2 HOXA3 HOXA4 HOXA5 HOXA6 HOXA7 HOXA9 HOXB1 HOXB13 HOXB2 HOXB3 HOXB4 HOXB5 HOXB6 HOXB7 HOXB8 HOXB9 HOXC10 HOXC11 HOXC12 HOXC13 HOXC5 HOXC6 HOXC8 HOXC9 HOXD1 HOXD10 HOXD11 HOXD12 HOXD13 HOXD3 HOXD4 HOXD8 HOXD9 HSF1 HSF2 HSF4 HSF5 HSFX2 HSFY1 ID1 ID2 ID3 ID4 IKZF1 IKZF2 IKZF3 IKZF4 IKZF5 INSM1 INSM2 IRF1 IRF2 IRF3 IRF4 IRF5 IRF6 IRF7 IRF8 IRF9 IRX1 IRX2 IRX3 IRX4 IRX5 IRX6 ISL1 ISL2 ISX JARID2 JAZF1 JDP2 JUN JUNB JUND KHSRP KIAA1549 KLF1 KLF10 KLF11 KLF12 KLF13 KLF14 KLF15 KLF16 KLF17 KLF2 KLF3 KLF4 KLF5 KLF6 KLF7 KLF8 KLF9 KMT2C KRABD5 L3MBTL1 L3MBTL3 L3MBTL4 LBX1 LBX2 LCOR LCORL LEF1 LHX1 LHX2 LHX3 LHX4 LHX5 LHX6 LHX8 LHX9 LIN28A LIN28B LITAF LMX1A LMX1B LRRFIP1 LRRFIP2 LTF LYAR LYL1 MAEL MAF MAF1 MAFA MAFB MAFF MAFG MAFK MAX MAZ MBD1 MBD2 MBD3 MBD4 MECOM MECP2 MEF2A MEF2B MEF2C MEF2D MEIS1 MEIS2 MEIS3 MEOX1 MEOX2 MESP1 MESP2 MGA MIDEAS MIER1 MIER3 MIS18BP1 MITF MIXL1 MKX MLLT10 MLX MLXIP MLXIPL MNT MNX1 MSC MSGN1 MSX1 MSX2 MTA1 MTA2 MTA3 MTF1 MXD1 MXD3 MXD4 MXI1 MYB MYBL1 MYBL2 MYC MYCL MYCN MYEF2 MYF5 MYF6 MYNN MYOD1 MYOG MYRF MYRFL MYSM1 MYT1 MYT1L MZF1 NANOG NANOGNB NCOA1 NCOR1 NCOR2 NEUROD1 NEUROD2 NEUROD4 NEUROD6 NEUROG1 NEUROG2 NEUROG3 NFAT5 NFATC1 NFATC2 NFATC3 NFATC4 NFE2 NFE2L1 NFE2L2 NFE2L3 NFIA NFIB NFIC NFIL3 NFIX NFKB1 NFKB2 NFRKB NFX1 NFXL1 NFYA NFYB NFYC NHLH1 NHLH2 NKRF NKX1-2 NKX2-1 NKX2-2 NKX2-3 NKX2-4 NKX2-5 NKX2-6 NKX2-8 NKX3-1 NKX3-2 NKX6-1 NKX6-2 NKX6-3 NOBOX NPAS1 NPAS2 NPAS3 NPAS4 NR0B1 NR0B2 NR1D1 NR1D2 NR1H2 NR1H3 NR1H4 NR1I2 NR1I3 NR2C1 NR2C2 NR2E1 NR2E3 NR2F1 NR2F2 NR2F6 NR3C1 NR3C2 NR4A1 NR4A2 NR4A3 NR5A1 NR5A2 NR6A1 NRF1 NRL NSD2 OLIG1 OLIG2 OLIG3 ONECUT1 ONECUT2 OSR1 OSR2 OTP OTX1 OTX2 OVOL1 OVOL2 OVOL3 PARP12 PATZ1 PAX1 PAX2 PAX3 PAX4 PAX5 PAX6 PAX7 PAX8 PAX9 PAXBP1 PBRM1 PBX1 PBX2 PBX3 PBX4 PDX1 PEG3 PGR PHB1 PHOX2A PHOX2B PHTF1 PIAS1 PIAS2 PIAS3 PIAS4 PITX1 PITX2 PITX3 PKNOX1 PKNOX2 PLAG1 PLAGL1 PLAGL2 PLEK PLSCR1 PMS1 POU1F1 POU2F1 POU2F2 POU2F3 POU3F1 POU3F2 POU3F3 POU3F4 POU4F1 POU4F2 POU4F3 POU5F1 POU5F1B POU5F2 POU6F1 POU6F2 PPARA PPARD PPARG PRDM1 PRDM10 PRDM11 PRDM12 PRDM13 PRDM14 PRDM15 PRDM16 PRDM2 PRDM4 PRDM5 PRDM6 PRDM8 PRDM9 PREB PROP1 PROX1 PROX2 PRRX1 PRRX2 PTF1A PURA PURB PURG RAG1 RARA RARB RARG RAX RAX2 RBAK RBCK1 RBPJ RBPJL RCOR1 RCOR2 RCOR3 REL RELA RELB REPIN1 RERE REST RFX1 RFX2 RFX3 RFX4 RFX5 RFX6 RFX7 RFX8 RFXANK RHOXF1 RHOXF2B RLF RORA RORB RORC RREB1 RUNX1 RUNX2 RUNX3 RXRA RXRB RXRG SALL1 SALL2 SALL3 SALL4 SAMD11 SATB1 SATB2 SCRT1 SCRT2 SCX SEBOX SETBP1 SETDB1 SETDB2 SFPQ SHOX SHOX2 SIM1 SIM2 SIX1 SIX2 SIX3 SIX4 SIX5 SIX6 SLC2A4RG SMAD1 SMAD2 SMAD3 SMAD4 SMAD5 SMAD6 SMAD7 SMAD9 SMARCA1 SMARCAL1 SMARCC1 SMARCC2 SMARCE1 SNAI1 SNAI2 SNAI3 SNAPC4 SOHLH1 SOHLH2 SON SOX1 SOX10 SOX11 SOX12 SOX13 SOX14 SOX15 SOX17 SOX18 SOX2 SOX21 SOX3 SOX30 SOX4 SOX5 SOX6 SOX7 SOX8 SOX9 SP1 SP100 SP110 SP140 SP140L SP2 SP3 SP4 SP5 SP6 SP7 SP8 SPDEF SPI1 SPIB SPIC SPZ1 SREBF1 SREBF2 SRF SRY SSRP1 ST18 STAT1 STAT2 STAT3 STAT4 STAT5A STAT5B STAT6 SUB1 TADA2A TADA2B TAL1 TAL2 TAX1BP1 TBC1D26 TBR1 TBX1 TBX10 TBX15 TBX18 TBX19 TBX2 TBX20 TBX21 TBX22 TBX3 TBX4 TBX5 TBX6 TBXT TCF12 TCF15 TCF19 TCF21 TCF23 TCF24 TCF25 TCF3 TCF4 TCF7 TCF7L1 TCF7L2 TCFL5 TEAD1 TEAD2 TEAD3 TEAD4 TEF TERF1 TERF2 TET2 TFAM TFAP2A TFAP2B TFAP2C TFAP2D TFAP2E TFAP4 TFB1M TFCP2 TFCP2L1 TFDP1 TFDP2 TFDP3 TFE3 TFEB TFEC TGIF1 TGIF2 TGIF2LX THAP1 THAP10 THAP11 THAP2 THAP3 THAP4 THAP5 THAP6 THAP7 THAP8 THAP9 THRA THRB THYN1 TLX1 TLX2 TLX3 TMF1 TOX TOX2 TOX3 TOX4 TP53 TP63 TP73 TPRX1 TRERF1 TRPS1 TSC22D1 TSC22D2 TSC22D3 TSC22D4 TSHZ1 TSHZ2 TSHZ3 TTF1 TUB TULP1 TULP2 TULP3 TULP4 TWIST1 UBP1 UBTF UBTFL1 UNCX USF1 USF2 VAX1 VAX2 VDR VENTX VEZF1 VSX1 VSX2 WDHD1 WIZ WT1 XBP1 XPA YBX1 YBX2 YBX3 YEATS4 YY1 YY2 ZBED1 ZBED2 ZBED3 ZBED4 ZBED5 ZBTB1 ZBTB10 ZBTB11 ZBTB12 ZBTB14 ZBTB16 ZBTB17 ZBTB18 ZBTB2 ZBTB20 ZBTB21 ZBTB22 ZBTB24 ZBTB25 ZBTB26 ZBTB3 ZBTB32 ZBTB33 ZBTB34 ZBTB35 ZBTB37 ZBTB38 ZBTB39 ZBTB4 ZBTB40 ZBTB41 ZBTB42 ZBTB43 ZBTB44 ZBTB45 ZBTB46 ZBTB47 ZBTB48 ZBTB49 ZBTB5 ZBTB6 ZBTB7A ZBTB7B ZBTB7C ZBTB8A ZEB1 ZEB2 ZFAT ZFHX2 ZFHX3 ZFHX4 ZFP1 ZFP14 ZFP2 ZFP28 ZFP3 ZFP30 ZFP36L1 ZFP36L2 ZFP37 ZFP41 ZFP42 ZFP57 ZFP62 ZFP64 ZFP69 ZFP69B ZFP82 ZFP90 ZFP92 ZFPM1 ZFPM2 ZFTA ZFX ZFY ZGPAT ZHX1 ZHX2 ZHX3 ZIC1 ZIC2 ZIC3 ZIC4 ZIC5 ZIK1 ZIM3 ZKSCAN1 ZKSCAN2 ZKSCAN3 ZKSCAN4 ZKSCAN5 ZKSCAN7 ZKSCAN8 ZMIZ1 ZMIZ2 ZNF10 ZNF100 ZNF101 ZNF107 ZNF112 ZNF114 ZNF117 ZNF12 ZNF121 ZNF124 ZNF132 ZNF133 ZNF134 ZNF135 ZNF136 ZNF138 ZNF14 ZNF140 ZNF141 ZNF142 ZNF143 ZNF146 ZNF148 ZNF154 ZNF155 ZNF157 ZNF16 ZNF160 ZNF165 ZNF169 ZNF17 ZNF174 ZNF175 ZNF177 ZNF18 ZNF180 ZNF181 ZNF182 ZNF184 ZNF189 ZNF19 ZNF195 ZNF197 ZNF2 ZNF20 ZNF200 ZNF202 ZNF205 ZNF207 ZNF208 ZNF211 ZNF212 ZNF213 ZNF214 ZNF215 ZNF217 ZNF219 ZNF22 ZNF221 ZNF222 ZNF223 ZNF224 ZNF225 ZNF226 ZNF227 ZNF229 ZNF23 ZNF230 ZNF232 ZNF233 ZNF234 ZNF235 ZNF236 ZNF239 ZNF24 ZNF248 ZNF25 ZNF250 ZNF251 ZNF253 ZNF254 ZNF256 ZNF257 ZNF26 ZNF260 ZNF263 ZNF264 ZNF266 ZNF267 ZNF268 ZNF273 ZNF274 ZNF275 ZNF276 ZNF277 ZNF28 ZNF280A ZNF280B ZNF280C ZNF280D ZNF281 ZNF282 ZNF283 ZNF284 ZNF285 ZNF286A ZNF287 ZNF292 ZNF296 ZNF3 ZNF30 ZNF300 ZNF302 ZNF304 ZNF311 ZNF316 ZNF317 ZNF318 ZNF319 ZNF32 ZNF320 ZNF322 ZNF324 ZNF324B ZNF326 ZNF329 ZNF331 ZNF333 ZNF334 ZNF335 ZNF337 ZNF33A ZNF33B ZNF34 ZNF341 ZNF343 ZNF345 ZNF347 ZNF35 ZNF350 ZNF354A ZNF354B ZNF354C ZNF358 ZNF362 ZNF366 ZNF367 ZNF37A ZNF382 ZNF383 ZNF384 ZNF385A ZNF385B ZNF391 ZNF394 ZNF395 ZNF396 ZNF397 ZNF398 ZNF404 ZNF407 ZNF408 ZNF41 ZNF410 ZNF414 ZNF415 ZNF416 ZNF417 ZNF418 ZNF419 ZNF420 ZNF423 ZNF425 ZNF426 ZNF429 ZNF43 ZNF430 ZNF431 ZNF432 ZNF433 ZNF436 ZNF438 ZNF439 ZNF44 ZNF440 ZNF441 ZNF442 ZNF443 ZNF444 ZNF445 ZNF446 ZNF449 ZNF45 ZNF454 ZNF460 ZNF461 ZNF462 ZNF467 ZNF468 ZNF469 ZNF470 ZNF471 ZNF473 ZNF479 ZNF48 ZNF480 ZNF483 ZNF484 ZNF485 ZNF486 ZNF487 ZNF488 ZNF490 ZNF491 ZNF492 ZNF493 ZNF496 ZNF497 ZNF500 ZNF501 ZNF502 ZNF503 ZNF506 ZNF507 ZNF510 ZNF511 ZNF512 ZNF512B ZNF513 ZNF514 ZNF516 ZNF517 ZNF518A ZNF518B ZNF519 ZNF521 ZNF524 ZNF525 ZNF526 ZNF527 ZNF528 ZNF529 ZNF530 ZNF532 ZNF534 ZNF536 ZNF540 ZNF541 ZNF543 ZNF544 ZNF546 ZNF547 ZNF548 ZNF549 ZNF550 ZNF551 ZNF552 ZNF554 ZNF555 ZNF556 ZNF557 ZNF558 ZNF559 ZNF560 ZNF561 ZNF562 ZNF563 ZNF564 ZNF565 ZNF566 ZNF567 ZNF568 ZNF569 ZNF57 ZNF570 ZNF571 ZNF572 ZNF573 ZNF574 ZNF575 ZNF576 ZNF577 ZNF578 ZNF579 ZNF580 ZNF581 ZNF582 ZNF583 ZNF584 ZNF585A ZNF585B ZNF586 ZNF587 ZNF587B ZNF589 ZNF592 ZNF594 ZNF596 ZNF597 ZNF599 ZNF600 ZNF605 ZNF606 ZNF607 ZNF608 ZNF609 ZNF610 ZNF611 ZNF613 ZNF614 ZNF615 ZNF616 ZNF618 ZNF619 ZNF620 ZNF621 ZNF622 ZNF623 ZNF624 ZNF625 ZNF626 ZNF627 ZNF628 ZNF629 ZNF630 ZNF639 ZNF641 ZNF644 ZNF646 ZNF648 ZNF649 ZNF652 ZNF653 ZNF654 ZNF655 ZNF658 ZNF66 ZNF660 ZNF662 ZNF664 ZNF665 ZNF667 ZNF668 ZNF669 ZNF670 ZNF671 ZNF672 ZNF674 ZNF675 ZNF676 ZNF677 ZNF678 ZNF679 ZNF680 ZNF681 ZNF682 ZNF683 ZNF684 ZNF687 ZNF688 ZNF689 ZNF69 ZNF691 ZNF692 ZNF695 ZNF696 ZNF697 ZNF699 ZNF7 ZNF70 ZNF700 ZNF701 ZNF704 ZNF705A ZNF705D ZNF706 ZNF707 ZNF708 ZNF709 ZNF71 ZNF710 ZNF711 ZNF713 ZNF714 ZNF716 ZNF717 ZNF718 ZNF721 ZNF726 ZNF729 ZNF730 ZNF732 ZNF737 ZNF74 ZNF740 ZNF746 ZNF747 ZNF749 ZNF750 ZNF75A ZNF75D ZNF76 ZNF761 ZNF763 ZNF764 ZNF766 ZNF768 ZNF77 ZNF770 ZNF771 ZNF772 ZNF773 ZNF774 ZNF775 ZNF776 ZNF777 ZNF778 ZNF780A ZNF780B ZNF782 ZNF783 ZNF784 ZNF785 ZNF786 ZNF787 ZNF789 ZNF79 ZNF790 ZNF791 ZNF792 ZNF793 ZNF799 ZNF8 ZNF80 ZNF800 ZNF805 ZNF808 ZNF81 ZNF813 ZNF814 ZNF816 ZNF821 ZNF823 ZNF827 ZNF829 ZNF83 ZNF831 ZNF835 ZNF836 ZNF837 ZNF84 ZNF841 ZNF844 ZNF845 ZNF846 ZNF85 ZNF850 ZNF852 ZNF860 ZNF865 ZNF875 ZNF879 ZNF880 ZNF90 ZNF91 ZNF92 ZNF93 ZNF98 ZNF99 ZNFX1 ZSCAN1 ZSCAN10 ZSCAN12 ZSCAN16 ZSCAN18 ZSCAN2 ZSCAN20 ZSCAN21 ZSCAN22 ZSCAN23 ZSCAN25 ZSCAN26 ZSCAN29 ZSCAN30 ZSCAN31 ZSCAN32 ZSCAN4 ZSCAN5A ZSCAN5B ZSCAN9 ZXDA ZXDB ZXDC ZZZ3
Column: Table1.xlsx-table_S2-Table_S2_Aracne_regulons_of_Dataset_II

Genes (1596): ADNP ADNP2 AEBP2 AFF1 AFF2 AFF3 AFF4 AHCTF1 AHR AHRR AIRE AKNA ALG5 ALX1 ALX3 ALX4 ANKRD30A AR ARGFX ARID1A ARID1B ARID2 ARID3A ARID3B ARID3C ARID4A ARID4B ARID5A ARID5B ARNT ARNT2 ARX ASCL1 ASCL2 ASCL3 ASCL4 ASCL5 ATF1 ATF2 ATF3 ATF4 ATF5 ATF6 ATF6B ATF7 ATMIN ATOH1 ATOH7 ATOH8 BACH1 BACH2 BARHL1 BARHL2 BARX1 BARX2 BATF BATF2 BATF3 BAZ2A BAZ2B BBX BCL11A BCL11B BCL6 BCL6B BCLAF1 BHLHA15 BHLHA9 BHLHE22 BHLHE23 BHLHE40 BHLHE41 BLZF1 BMAL1 BMAL2 BNC1 BNC2 BSX CAMTA1 CAMTA2 CAPN15 CARF CARHSP1 CASZ1 CBFB CC2D1A CCDC88A CDC5L CDIP1 CDX1 CDX2 CDX4 CEBPA CEBPB CEBPD CEBPE CEBPG CEBPZ CENPA CENPS CENPT CENPX CFAP119 CIC CIZ1 CLOCK CNBP CPEB1 CREB1 CREB3 CREB3L1 CREB3L2 CREB3L3 CREB3L4 CREB5 CREBL2 CREBRF CREBZF CREM CRX CSDC2 CSDE1 CSRNP1 CSRNP2 CSRNP3 CTCF CTCFL CUX1 CUX2 DACH2 DBP DBX1 DBX2 DCDC1 DDIT3 DEAF1 DLX1 DLX2 DLX3 DLX4 DLX5 DLX6 DMBX1 DMRT1 DMRT2 DMRT3 DMRTA1 DMRTA2 DMRTB1 DMRTC1B DMRTC2 DMTF1 DNAJC1 DNAJC2 DPRX DRGX DUX4 DUXA E2F1 E2F2 E2F3 E2F4 E2F5 E2F6 E2F7 E2F8 E4F1 EBF1 EBF2 EBF3 EBF4 EGR1 EGR2 EGR3 EGR4 EHF ELF1 ELF2 ELF3 ELF4 ELF5 ELK1 ELK3 ELK4 EMX1 EMX2 EN1 EN2 EOMES EPAS1 ERF ERG ESR1 ESR2 ESRRA ESRRB ESRRG ESX1 ETS1 ETS2 ETV1 ETV2 ETV3 ETV3L ETV4 ETV5 ETV6 ETV7 EVX1 EVX2 FAM170A FERD3L FEV FEZF1 FEZF2 FIGLA FIZ1 FLI1 FOS FOSB FOSL1 FOSL2 FOXA1 FOXA2 FOXA3 FOXB1 FOXB2 FOXC1 FOXC2 FOXD1 FOXD2 FOXD3 FOXD4 FOXD4L1 FOXD4L3 FOXD4L4 FOXD4L5 FOXD4L6 FOXE1 FOXE3 FOXF1 FOXF2 FOXG1 FOXH1 FOXI1 FOXI2 FOXJ1 FOXJ2 FOXJ3 FOXK1 FOXK2 FOXL1 FOXL2 FOXM1 FOXN1 FOXN2 FOXN3 FOXN4 FOXO1 FOXO3 FOXO4 FOXO6 FOXP1 FOXP2 FOXP3 FOXP4 FOXQ1 FOXR1 FOXS1 GABPA GABPB1 GABPB2 GATA1 GATA2 GATA3 GATA4 GATA5 GATA6 GATAD1 GATAD2A GATAD2B GBX1 GBX2 GCFC2 GCM1 GCM2 GFI1 GFI1B GLI1 GLI2 GLI3 GLI4 GLIS1 GLIS2 GLIS3 GLMP GMEB1 GMEB2 GON4L GPBP1 GPBP1L1 GRHL1 GRHL2 GRHL3 GSC GSC2 GSX1 GSX2 GTF2I GTF2IRD1 GTF2IRD2 GTF2IRD2B GTF3A GZF1 HAND1 HAND2 HBP1 HDX HELT HES1 HES2 HES3 HES4 HES5 HES6 HES7 HESX1 HEY1 HEY2 HEYL HHEX HIC1 HIC2 HIF1A HIF3A HINFP HIVEP1 HIVEP2 HIVEP3 HLF HLX HMBOX1 HMG20A HMG20B HMGA1 HMGA2 HMGB1 HMGB2 HMGB3 HMGB4 HMGXB3 HMGXB4 HMX1 HMX2 HMX3 HNF1A HNF1B HNF4A HNF4G HOPX HOXA1 HOXA10 HOXA11 HOXA13 HOXA2 HOXA3 HOXA4 HOXA5 HOXA6 HOXA7 HOXA9 HOXB1 HOXB13 HOXB2 HOXB3 HOXB4 HOXB5 HOXB6 HOXB7 HOXB8 HOXB9 HOXC10 HOXC11 HOXC12 HOXC13 HOXC4 HOXC5 HOXC6 HOXC8 HOXC9 HOXD1 HOXD10 HOXD11 HOXD12 HOXD13 HOXD3 HOXD4 HOXD8 HOXD9 HSF1 HSF2 HSF4 HSF5 HSFX1 HSFX2 HSFY1 ID1 ID2 ID3 ID4 IKZF1 IKZF2 IKZF3 IKZF4 IKZF5 INSM1 INSM2 IRF1 IRF2 IRF3 IRF4 IRF5 IRF6 IRF7 IRF8 IRF9 IRX1 IRX2 IRX3 IRX4 IRX5 IRX6 ISL1 ISL2 ISX JARID2 JAZF1 JDP2 JUN JUNB JUND KHSRP KIAA1549 KLF1 KLF10 KLF11 KLF12 KLF13 KLF14 KLF15 KLF16 KLF17 KLF2 KLF3 KLF4 KLF5 KLF6 KLF7 KLF8 KLF9 KMT2C KRABD5 L3MBTL1 L3MBTL3 L3MBTL4 LBX1 LBX2 LCOR LCORL LEF1 LHX1 LHX2 LHX3 LHX4 LHX5 LHX6 LHX8 LHX9 LIN28A LIN28B LITAF LMX1A LMX1B LRRFIP1 LRRFIP2 LTF LYAR LYL1 MAEL MAF MAF1 MAFA MAFB MAFF MAFG MAFK MAX MAZ MBD1 MBD2 MBD3 MBD4 MECOM MECP2 MEF2A MEF2C MEF2D MEIS1 MEIS2 MEIS3 MEOX1 MEOX2 MESP1 MESP2 MGA MIDEAS MIER1 MIER3 MIS18BP1 MITF MIXL1 MKX MLLT10 MLX MLXIP MLXIPL MNT MNX1 MSC MSGN1 MSX1 MSX2 MTA1 MTA2 MTA3 MTF1 MXD1 MXD3 MXD4 MXI1 MYB MYBL1 MYBL2 MYC MYCL MYCN MYEF2 MYF5 MYF6 MYNN MYOD1 MYOG MYRF MYRFL MYSM1 MYT1 MYT1L MZF1 NANOG NANOGNB NCOA1 NCOR1 NCOR2 NEUROD1 NEUROD2 NEUROD4 NEUROD6 NEUROG1 NEUROG2 NEUROG3 NFAT5 NFATC1 NFATC2 NFATC3 NFATC4 NFE2 NFE2L1 NFE2L2 NFE2L3 NFIA NFIB NFIC NFIL3 NFIX NFKB1 NFKB2 NFRKB NFX1 NFXL1 NFYA NFYB NFYC NHLH1 NHLH2 NKRF NKX1-2 NKX2-1 NKX2-2 NKX2-3 NKX2-4 NKX2-5 NKX2-6 NKX2-8 NKX3-1 NKX3-2 NKX6-1 NKX6-2 NKX6-3 NME2 NOBOX NPAS1 NPAS2 NPAS3 NPAS4 NR0B1 NR0B2 NR1D1 NR1D2 NR1H2 NR1H3 NR1H4 NR1I2 NR1I3 NR2C1 NR2C2 NR2E1 NR2E3 NR2F1 NR2F2 NR2F6 NR3C1 NR3C2 NR4A1 NR4A2 NR4A3 NR5A1 NR5A2 NR6A1 NRF1 NRL NSD2 OLIG1 OLIG2 OLIG3 ONECUT1 ONECUT2 OSR1 OSR2 OTP OTX1 OTX2 OVOL1 OVOL2 OVOL3 PARP12 PATZ1 PAX1 PAX2 PAX3 PAX4 PAX5 PAX6 PAX7 PAX8 PAX9 PAXBP1 PBRM1 PBX1 PBX2 PBX3 PBX4 PDX1 PEG3 PGR PHB1 PHOX2A PHOX2B PHTF1 PIAS1 PIAS2 PIAS3 PIAS4 PITX1 PITX2 PITX3 PKNOX1 PKNOX2 PLAG1 PLAGL1 PLAGL2 PLEK PLSCR1 PMS1 POU1F1 POU2F1 POU2F2 POU2F3 POU3F1 POU3F2 POU3F3 POU3F4 POU4F1 POU4F2 POU4F3 POU5F1 POU5F1B POU5F2 POU6F1 POU6F2 PPARA PPARD PPARG PRDM1 PRDM10 PRDM11 PRDM12 PRDM13 PRDM14 PRDM15 PRDM16 PRDM2 PRDM4 PRDM5 PRDM6 PRDM8 PRDM9 PREB PROP1 PROX1 PROX2 PRRX1 PRRX2 PTF1A PURA PURB PURG RAG1 RARA RARB RARG RAX RAX2 RBAK RBCK1 RBPJ RBPJL RCOR1 RCOR2 RCOR3 REL RELA RELB REPIN1 RERE REST RFX1 RFX2 RFX3 RFX4 RFX5 RFX6 RFX7 RFX8 RFXANK RHOXF1 RLF RORA RORB RORC RREB1 RUNX1 RUNX2 RUNX3 RXRA RXRB RXRG SALL1 SALL2 SALL3 SALL4 SAMD11 SATB1 SATB2 SCRT1 SCRT2 SCX SEBOX SETBP1 SETDB1 SETDB2 SFPQ SHOX SHOX2 SIM1 SIM2 SIX1 SIX2 SIX3 SIX4 SIX5 SIX6 SLC2A4RG SMAD1 SMAD2 SMAD3 SMAD4 SMAD5 SMAD6 SMAD7 SMAD9 SMARCA1 SMARCAL1 SMARCC1 SMARCC2 SMARCE1 SNAI1 SNAI2 SNAI3 SNAPC4 SOHLH1 SOHLH2 SON SOX1 SOX10 SOX11 SOX12 SOX13 SOX14 SOX15 SOX17 SOX18 SOX2 SOX21 SOX3 SOX30 SOX4 SOX5 SOX6 SOX7 SOX8 SOX9 SP1 SP100 SP110 SP140 SP140L SP2 SP3 SP4 SP5 SP6 SP7 SP8 SPDEF SPI1 SPIB SPIC SPZ1 SREBF1 SREBF2 SRF SRY SSRP1 ST18 STAT1 STAT2 STAT3 STAT4 STAT5A STAT5B STAT6 SUB1 TADA2A TADA2B TAL1 TAL2 TAX1BP1 TBR1 TBX1 TBX10 TBX15 TBX18 TBX19 TBX2 TBX20 TBX21 TBX22 TBX3 TBX4 TBX5 TBX6 TBXT TCF12 TCF15 TCF19 TCF21 TCF23 TCF24 TCF25 TCF3 TCF4 TCF7 TCF7L1 TCF7L2 TCFL5 TEAD1 TEAD2 TEAD3 TEAD4 TEF TERF1 TERF2 TET2 TFAM TFAP2A TFAP2B TFAP2C TFAP2D TFAP2E TFAP4 TFB1M TFCP2 TFCP2L1 TFDP1 TFDP2 TFDP3 TFE3 TFEB TFEC TGIF1 TGIF2 TGIF2LX THAP1 THAP10 THAP11 THAP12 THAP2 THAP3 THAP4 THAP5 THAP6 THAP7 THAP8 THAP9 THRA THRB THYN1 TLX1 TLX2 TLX3 TMF1 TOX TOX2 TOX3 TOX4 TP53 TP63 TP73 TPRX1 TRERF1 TRPS1 TSC22D1 TSC22D2 TSC22D3 TSC22D4 TSHZ1 TSHZ2 TSHZ3 TTF1 TUB TULP1 TULP2 TULP3 TULP4 TWIST1 TWIST2 UBP1 UBTF UBTFL1 UNCX USF1 USF2 USF3 VAX1 VAX2 VDR VENTX VEZF1 VSX1 VSX2 WDHD1 WIZ WT1 XBP1 XPA YBX1 YBX2 YBX3 YEATS4 YY1 YY2 ZBED1 ZBED2 ZBED3 ZBED4 ZBED5 ZBED6 ZBTB1 ZBTB10 ZBTB11 ZBTB12 ZBTB14 ZBTB16 ZBTB17 ZBTB18 ZBTB2 ZBTB20 ZBTB21 ZBTB22 ZBTB24 ZBTB25 ZBTB26 ZBTB3 ZBTB32 ZBTB33 ZBTB34 ZBTB35 ZBTB37 ZBTB38 ZBTB39 ZBTB4 ZBTB40 ZBTB41 ZBTB42 ZBTB43 ZBTB44 ZBTB45 ZBTB46 ZBTB47 ZBTB48 ZBTB49 ZBTB5 ZBTB6 ZBTB7A ZBTB7B ZBTB7C ZBTB8A ZEB1 ZEB2 ZFAT ZFHX2 ZFHX3 ZFHX4 ZFP1 ZFP14 ZFP2 ZFP28 ZFP3 ZFP30 ZFP36L1 ZFP36L2 ZFP37 ZFP41 ZFP42 ZFP57 ZFP62 ZFP64 ZFP69 ZFP69B ZFP82 ZFP90 ZFP91 ZFP92 ZFPM1 ZFPM2 ZFTA ZFX ZFY ZGLP1 ZGPAT ZHX1 ZHX2 ZHX3 ZIC1 ZIC2 ZIC3 ZIC4 ZIC5 ZIK1 ZIM3 ZKSCAN1 ZKSCAN2 ZKSCAN3 ZKSCAN4 ZKSCAN5 ZKSCAN7 ZKSCAN8 ZMIZ1 ZMIZ2 ZNF10 ZNF100 ZNF101 ZNF107 ZNF112 ZNF114 ZNF12 ZNF121 ZNF124 ZNF132 ZNF133 ZNF134 ZNF135 ZNF136 ZNF138 ZNF14 ZNF140 ZNF141 ZNF142 ZNF143 ZNF146 ZNF148 ZNF154 ZNF155 ZNF157 ZNF16 ZNF160 ZNF165 ZNF169 ZNF17 ZNF174 ZNF175 ZNF177 ZNF18 ZNF180 ZNF181 ZNF182 ZNF184 ZNF189 ZNF19 ZNF195 ZNF197 ZNF2 ZNF20 ZNF200 ZNF202 ZNF205 ZNF207 ZNF208 ZNF211 ZNF212 ZNF213 ZNF214 ZNF215 ZNF217 ZNF219 ZNF22 ZNF221 ZNF222 ZNF223 ZNF224 ZNF225 ZNF226 ZNF227 ZNF229 ZNF23 ZNF230 ZNF232 ZNF233 ZNF234 ZNF235 ZNF236 ZNF239 ZNF24 ZNF248 ZNF25 ZNF250 ZNF251 ZNF253 ZNF254 ZNF256 ZNF257 ZNF26 ZNF260 ZNF263 ZNF264 ZNF266 ZNF267 ZNF268 ZNF273 ZNF274 ZNF275 ZNF276 ZNF277 ZNF28 ZNF280A ZNF280C ZNF280D ZNF281 ZNF282 ZNF283 ZNF284 ZNF286A ZNF287 ZNF292 ZNF296 ZNF3 ZNF30 ZNF300 ZNF302 ZNF304 ZNF311 ZNF316 ZNF317 ZNF318 ZNF319 ZNF32 ZNF320 ZNF322 ZNF324 ZNF324B ZNF326 ZNF329 ZNF331 ZNF333 ZNF334 ZNF335 ZNF337 ZNF33A ZNF33B ZNF34 ZNF341 ZNF343 ZNF345 ZNF347 ZNF35 ZNF350 ZNF354A ZNF354B ZNF354C ZNF358 ZNF362 ZNF366 ZNF367 ZNF37A ZNF382 ZNF383 ZNF384 ZNF385A ZNF385B ZNF391 ZNF394 ZNF395 ZNF396 ZNF397 ZNF398 ZNF404 ZNF407 ZNF408 ZNF41 ZNF410 ZNF414 ZNF415 ZNF416 ZNF417 ZNF418 ZNF419 ZNF420 ZNF423 ZNF425 ZNF426 ZNF429 ZNF43 ZNF430 ZNF431 ZNF432 ZNF433 ZNF436 ZNF438 ZNF439 ZNF44 ZNF440 ZNF441 ZNF442 ZNF443 ZNF444 ZNF445 ZNF446 ZNF449 ZNF45 ZNF454 ZNF460 ZNF461 ZNF462 ZNF467 ZNF468 ZNF469 ZNF470 ZNF471 ZNF473 ZNF479 ZNF48 ZNF480 ZNF483 ZNF484 ZNF485 ZNF486 ZNF487 ZNF488 ZNF490 ZNF491 ZNF492 ZNF493 ZNF496 ZNF497 ZNF500 ZNF501 ZNF502 ZNF503 ZNF506 ZNF507 ZNF510 ZNF511 ZNF512 ZNF512B ZNF513 ZNF514 ZNF516 ZNF517 ZNF518A ZNF518B ZNF519 ZNF521 ZNF524 ZNF525 ZNF526 ZNF527 ZNF528 ZNF529 ZNF530 ZNF532 ZNF534 ZNF536 ZNF540 ZNF541 ZNF543 ZNF544 ZNF546 ZNF547 ZNF548 ZNF549 ZNF550 ZNF551 ZNF552 ZNF554 ZNF555 ZNF556 ZNF557 ZNF558 ZNF559 ZNF560 ZNF561 ZNF562 ZNF563 ZNF564 ZNF565 ZNF566 ZNF567 ZNF568 ZNF569 ZNF57 ZNF570 ZNF571 ZNF572 ZNF573 ZNF574 ZNF575 ZNF576 ZNF577 ZNF578 ZNF579 ZNF580 ZNF581 ZNF582 ZNF583 ZNF584 ZNF585A ZNF585B ZNF586 ZNF587 ZNF587B ZNF589 ZNF592 ZNF594 ZNF596 ZNF597 ZNF599 ZNF600 ZNF605 ZNF606 ZNF607 ZNF608 ZNF609 ZNF610 ZNF611 ZNF613 ZNF614 ZNF615 ZNF616 ZNF618 ZNF619 ZNF620 ZNF621 ZNF622 ZNF623 ZNF624 ZNF625 ZNF626 ZNF627 ZNF628 ZNF629 ZNF630 ZNF639 ZNF641 ZNF644 ZNF646 ZNF648 ZNF649 ZNF652 ZNF653 ZNF654 ZNF655 ZNF658 ZNF66 ZNF660 ZNF662 ZNF664 ZNF665 ZNF667 ZNF668 ZNF669 ZNF670 ZNF671 ZNF672 ZNF674 ZNF675 ZNF676 ZNF677 ZNF678 ZNF679 ZNF680 ZNF681 ZNF682 ZNF683 ZNF684 ZNF687 ZNF688 ZNF689 ZNF69 ZNF691 ZNF692 ZNF695 ZNF696 ZNF697 ZNF699 ZNF7 ZNF70 ZNF700 ZNF701 ZNF704 ZNF705A ZNF705D ZNF706 ZNF707 ZNF708 ZNF709 ZNF71 ZNF710 ZNF711 ZNF713 ZNF714 ZNF716 ZNF717 ZNF718 ZNF721 ZNF724 ZNF726 ZNF729 ZNF730 ZNF732 ZNF736 ZNF737 ZNF74 ZNF740 ZNF746 ZNF747 ZNF749 ZNF750 ZNF75A ZNF75D ZNF76 ZNF761 ZNF763 ZNF764 ZNF765 ZNF766 ZNF768 ZNF77 ZNF770 ZNF771 ZNF772 ZNF773 ZNF774 ZNF775 ZNF776 ZNF777 ZNF778 ZNF780A ZNF780B ZNF782 ZNF783 ZNF784 ZNF785 ZNF786 ZNF787 ZNF789 ZNF79 ZNF790 ZNF791 ZNF792 ZNF793 ZNF799 ZNF8 ZNF80 ZNF800 ZNF805 ZNF808 ZNF81 ZNF813 ZNF814 ZNF816 ZNF821 ZNF823 ZNF827 ZNF829 ZNF83 ZNF831 ZNF835 ZNF836 ZNF837 ZNF84 ZNF841 ZNF844 ZNF845 ZNF846 ZNF85 ZNF850 ZNF852 ZNF853 ZNF860 ZNF865 ZNF875 ZNF878 ZNF879 ZNF880 ZNF891 ZNF90 ZNF91 ZNF92 ZNF93 ZNF98 ZNF99 ZNFX1 ZSCAN1 ZSCAN10 ZSCAN12 ZSCAN16 ZSCAN18 ZSCAN2 ZSCAN20 ZSCAN21 ZSCAN22 ZSCAN23 ZSCAN25 ZSCAN26 ZSCAN29 ZSCAN30 ZSCAN31 ZSCAN32 ZSCAN4 ZSCAN5A ZSCAN5B ZSCAN9 ZXDA ZXDB ZXDC ZZZ3
Column: Table1.xlsx-table_S3-Table_S3_Viper_enrichment_for_TFs_in_dataset_I_and_dataset_II

Paper: PMC9691841 (part 1 of 2)
